Paper: PMC7795132
Source: Rummagene, which extracts columns of genes from supplementary tables. Genes are given as human symbols even where the study used another organism, and not in the table's order.

Column: ijms-22-00369.nxml--Target_Transcript
Genes (5): BCL2 BDNF PNPLA2 SERPINF1 VEGFA
